Paper: PMC10684499
Source: Rummagene, which extracts columns of genes from supplementary tables. Genes are given as human symbols even where the study used another organism, and not in the table's order.

Column: 41598_2023_48002_MOESM1_ESM.xlsx-ARID1A_vs_Control-Gene_name
Caption: an overview of the main gene expression variations in luminal BC patients with coexisting ARID**1**  Supplementary Information
Genes (10): S100A14 OVGP1 ATP12A DPPA2 ROR2 NPPC C4A TIPE3 GGT6 KRT33A

Column: 41598_2023_48002_MOESM1_ESM.xlsx-PIK3CA_vs_Control-Gene_name
Caption: an overview of the main gene expression variations in luminal BC patients with coexisting ARID**1**  Supplementary Information
Genes (95): GINS2 VTCN1 VGF COL10A1 CYP4Z1 KLK4 ERP27 MUC1 COL4A5 COL11A1 SCGB2A2 TEAD2 HMGCS2 PPP1R3C BAMBI COMP SRARP APLP1 FGD3 NTNG1 KLK11 PTPRT CLCA2 TRH CILP MYT1 GRAMD2A APOD CHI3L2 EHF CELSR3 FBLN2 TFAP2B NTN4 MUCL1 NAT1 H1-2 TCN1 UBE2C CFB ANKRD30A HSPB8 ENTREP2 SFRP2 RIMS2 CKMT1B FST CYP4X1 MYBL1 EEF1A2 TMEM145 KRT7 TENT5B CGA PYDC1 SLC28A3 GNG4 LTF NDP PRODH UGT2B11 VANGL2 CITED4 SNAP25 MFAP4 DCN SHISA2 PDZK1IP1 PROM1 MAPK8IP2 SLC40A1 CHGB RUNDC3A TMPRSS3 SHROOM1 UGT2B28 SCGB1D2 CPB1 SPON1 FBLN1 MAOB COL2A1 SYT9 BEX1 RTN1 SCUBE2 PIP LRG1 ASCL1 CARTPT CLEC3A GRP SOWAHA LRRC31 PSD3

Column: 41598_2023_48002_MOESM1_ESM.xlsx-ARID1A_PIK3CA_vs_Control-Gene_name
Caption: an overview of the main gene expression variations in luminal BC patients with coexisting ARID**1**  Supplementary Information
Genes (125): CD1C PTPRCAP MS4A1 LYZ CORO1A CD8A CTLA4 CXCR3 CXCR6 ZNF683 CD2 BAMBI CD52 FCER2 TCL1A HCST CCL5 MACROH2A2 ACAP1 JAML SLC7A2 CD69 CD3D CKMT1B CD6 CCL19 SPOCK2 LAMP3 TIFAB CTSW EHBP1L1 CD79B IL7R PRAG1 SLC28A3 P2RY10 CD247 IRF4 MAPK8IP2 CD3E EOMES APLP1 CXCR5 LCK CD48 CST7 CD27 NKX3-1 SIT1 TMEM145 CD37 TNFRSF17 GZMA DPT ZAP70 FCN1 SH2D1A TBC1D10C ITK KLK10 ITGB2 SOWAHA CD1B C6orf141 UBASH3A SLAMF6 ARHGAP9 CLEC10A KLK8 VPREB3 CCR7 CCL17 CD5 KLK12 FCRLA CXCL13 CD3G CMTM7 SIRPG ZNF385B ICOS PLAC8 SPIB UBD CD96 CHIT1 CD19 ZBED2 KLK11 LTA MUC1 CD1E ZNF831 TIGIT CILP IL32 PPP1R3C PTGDS GBP5 CXCL9 PRKCB GZMK SHISA2 LGALS2 CD79A TNFRSF13B PLA2G2D MAL LTF CD7 KLRB1 BANK1 SLAMF1 S1PR4 LTB TVP23A DCANP1 PSTPIP1 IL21R FCRL3 CA2 WDFY4 TRABD2A NKG7 MYT1

Column: 41598_2023_48002_MOESM1_ESM.xlsx-ARID1A_PIK3CA_vs_PIK3CA-Gene_name
Caption: an overview of the main gene expression variations in luminal BC patients with coexisting ARID**1**  Supplementary Information
Genes (31): LAIR2 CD37 GNGT2 DENND1C PPP1R2C CD1B PRDM14 DCANP1 SH3BP1 RTP5 LTB CD72 PTPRCAP FXYD7 SFTPB RAB37 KRT76 CD247 GP1BA ARHGAP30 MAL CD7 SPIB IL36A VPREB1 NCR3 CD48 TIFAB LTA GMIP ITGAX

Column: 41598_2023_48002_MOESM1_ESM.xlsx-ARID1A_PIK3CA_vs_ARID1A-Gene_name
Caption: an overview of the main gene expression variations in luminal BC patients with coexisting ARID**1**  Supplementary Information
Genes (311): PIP LTA AKNA S1PR4 EHBP1L1 ZNF683 DPP4 KYNU AKR1C1 COL6A6 GPR18 CD207 CD52 FBLN1 SLC22A3 ITGAX PTGDS PIK3CD FAXDC2 IL2RB CCL5 ITGB2 ALOX5 SLAMF8 UBASH3A CCRL2 NKG7 NRG1 CAPN6 MRGPRF RASSF2 NAT1 CD82 TIFAB IL18RAP CD69 ARHGAP9 EVI2B PIP5K1B RUNX3 SLAMF6 CLPSL1 BCL2A1 CD3G LAMP3 FBLN5 S100B FGR BFSP2 ARHGAP25 BIRC3 STAP1 CD37 MSC C1S LILRB4 MST1R C6orf141 C3 EPSTI1 SELPLG GALNT15 XK IRS2 CD86 TNFRSF17 ITGAM CYBB FKBP5 CD4 PSD3 FCRLA RASAL3 HAPLN3 CXCL11 LYN CST7 PTPN22 PARVG FXYD7 IL21R CLEC9A LY96 CGA CARD11 ZBED2 ITK CLEC4E GDPD1 PAPLN P2RY13 KLK1 GTSF1 PPP1R16B ROR2 CD6 CD53 IL12RB1 FUT7 ACSL5 F10 GRID2IP HK3 AOAH CD72 GRAMD2A PLCB2 CD7 SPI1 FOXP3 SIT1 DGKA ALPK2 CILP PMEPA1 TMEM119 XIRP1 SNX20 APOE GAPT GIMAP5 DOCK2 TLR10 KLK12 SPOCK2 VNN2 KLRC1 MAL CES1 GAS7 ZNF385B FGL2 GPRIN2 SIRPG WNT10A ZAP70 GZMK CORO1A ABI3BP CXCR6 MMP9 IPCEF1 ALOX5AP ARHGAP30 CIITA SPIB DCANP1 P2RY10 DPEP2 PTH1R INPP5D CD74 FERMT3 LCK TNFRSF8 CKMT1B TMEM132C IL2RG LTF TIGIT CXCL14 SELL ZNF469 CD1B LGALS9 TYMP PLAC8 CD27 ESPN GLIPR2 ERLIN2 HCST KLK11 CD3D ISOC1 FAM181B CCL19 TNFRSF9 SERPING1 IDO1 MAPK8IP2 HCLS1 KLK10 TVP23A GRAP2 GZMB IRF8 ACAP1 CBR3 SLC28A3 TFAP2B SLC7A7 LILRA5 NPC1L1 SOD3 MFAP4 TBX3 EPHB6 TRAF3IP3 CCR5 WDFY4 CCR2 SHISAL2A PSTPIP1 TRABD2A CD5 KLK13 LTB CCR7 LAPTM5 IL10RA TESPA1 KLHL6 CRAT CXCR5 CXCR3 RTN1 RASSF5 SH3BGRL DOK2 SPINK5 DPT WAS LYZ NCKAP1L FPR3 SLC38A5 CXCL13 CHI3L1 CHIT1 FBLN2 TRIQK TRIM36 SLAMF1 SLC15A3 TBX21 CD2 ZSWIM5 GPR132 TNFRSF13B APBB1IP PLA2G2D CCDC88B CXCL9 MYO1G CTLA4 PPM1E NFAM1 SP140 CLEC10A KLK4 IL7R CCL17 CDHR1 F5 DDIT4 CD48 SOCS1 TCL1A MEGF6 CD1E LILRB3 TWIST2 PTPN7 IRF4 MAP4K1 APOD BCL11A CD96 GSTM5 CD8A NCR3 SASH3 PLEK JAML CCL22 FGD2 XCL1 IFNG CD3E G0S2 CD1A CASP1 CTSS TBC1D10C FXYD5 PRF1 HSD11B1 LST1 NCF1 ADGRL3 ICOS RIMS2 SLA IKZF1 GBP5 SIGLEC10 TPSB2 FYB1 IL12B OVGP1 ARHGDIB PRKCB LSP1 LGALS2 IL4I1 CPVL RAC2 CD247 LILRA4 PYCARD
